Paper: PMC10196065
Gene lists read by software from the paper's tables and supplementary files (Rummagene). Names were converted to human gene symbols, whatever the organism studied; row order is not kept.

Column: Data_Sheet_1.docx-1-Unnamed_0
Caption: 0.810 (M = 0.601). The exact parameter estimates from this solution are reported in **Supplementary Table S1**  Click here for additional data file
Genes (8): F8 F2 ATP5PF F7 F9 F5 F10 F3

Column: fpsyg-14-1049657.nxml--Unnamed_0
Caption: associated with these solutions are reported in Table 1 (factor loadings and uniquenesses) and **Table 2**  Factor correlations from the confirmatory factor analytic (CFA; under the diagonal) and exploratory structural equation modeling (ESEM; above the diagonal) solution of the HRM-VSF1F2F3F4F5F6F7F8F9
Genes (7): F2 F7 ATP5PF F8 F3 F5 F9
